Paper: PMC8474258
Gene lists read by software from the paper's tables and supplementary files (Rummagene). Names were converted to human gene symbols, whatever the organism studied; row order is not kept.

Column: main.nxml--Fusion_Partner
Caption: breakpoints at exon 2, whereas the other one had its breakpoint at exon 4 (**Table 1**)  List of Inframe NRG2a Fusions in NSCLC and Other Solid Malignancies (Endometrial, Ovarian, Prostate, and Unknown Primary) and Their Associated Molecular and Pathologic CharacteristicsCDH1bF11RbCPMOPA3SPON1PLPP1CYSTM1
Genes (7): CDH1 CPM CYSTM1 F11R OPA3 PLPP1 SPON1
